Paper: PMC8148127
Source: Rummagene, which extracts columns of genes from supplementary tables. Genes are given as human symbols even where the study used another organism, and not in the table's order.

Column: pharmaceutics-13-00662.nxml--Code
Caption: As shown in **Table 3**  Particle size distribution of PM and SDs according to formulation compositions and preparation methodsCLTPOXSLSF6F7F8F9F10F11F12
Genes (9): ALDH3A2, F11, F10, PRODH, F9, F7, ATP5PF, F12, F8
